Source: Rummagene, which extracts columns of genes from supplementary tables. Genes are given as human symbols even where the study used another organism, and not in the table's order.

Genes (6): CXCL10, GAPDH, IFIT2, IFNB1, IFNL1, NFKBIA
Column: mmc1.pdf-1-Gene

Paper: PMC10805666
